Paper: PMC8280023
Source: Rummagene, which extracts columns of genes from supplementary tables. Genes are given as human symbols even where the study used another organism, and not in the table's order.

Column: 12035_2021_Article_2375.nxml--Genes
Genes (10): ATP13A2, CHCHD2, FBXO7, GBA1, HTRA2, LRRK2, PARK7, PINK1, PLA2G6, VPS35
